Source: Rummagene, which extracts columns of genes from supplementary tables. Genes are given as human symbols even where the study used another organism, and not in the table's order.

Genes (5): MSLN ITGB1 CD74 FAP CXCL12
Column: curroncol-30-00319.nxml--CAF_Subset

Paper: PMC10137461
